Source: Rummagene, which extracts columns of genes from supplementary tables. Genes are given as human symbols even where the study used another organism, and not in the table's order.

Genes (222): AADAC ABCD3 ACP7 ADCK1 AGO3 ALG12 APIP ARAP1 ARAP2 ARFGAP3 ARL8B ARVCF ASNSD1 ATAD2B ATP8B1 BCKDHB BECN1 BPTF C1orf21 C4orf33 CAB39L CAVIN3 CCDC85C CCDC86 CDC27 CDK2AP1 CDKN2C CDV3 CELSR1 CEP170B CEP20 CHST15 COL1A1 CPQ CRABP2 CRADD CROCC CTNND2 DCAF5 DCD DDX60 DEFB1 DEFB103A DLG2 DLGAP4 DNAAF5 EBP ELMOD2 ERBB3 FABP5 FAM91A1 FARP2 FAT2 FBXL18 FDXR FHIP2B FLG FLG2 FUCA2 GALC GDPD2 GEMIN6 GET4 GFM2 GNL3 GOLT1B H2BC1 H3C1 HBA2 HBB HEATR3 HEPHL1 HLA-DQB1 HMGN2 HPF1 IFIT3 IL36G IL36RN INPP5K INTS5 IRF3 KDM2A KIAA1671 KLK9 KMT2A KRT15 KRT16 KRT24 KRT25 KRT5 KRT6A KRT6B KRT84 KYNU L3HYPDH LAGE3 LCN1 LCN2 LRRC8E MARVELD1 MAX MECP2 MED15 METTL9 MGME1 MICAL1 MICAL3 MLLT1 MOSPD2 MPG MRGBP MRPS18A MRPS26 MTSS1 MVK MX1 MYO10 NAT1 NAV1 NBEAL2 NCAPD3 NCBP2AS2 NDUFA12 NEK9 NEMP1 NF1 NFIC NHSL1 NIPBL NME1 NME7 OAS2 OPA3 OSBPL5 PARG PARS2 PCDH7 PCF11 PFN2 PGAP1 PGK2 PHAX PHF8 PI16 PI3 PIK3C2A PLEKHN1 POLE4 POSTN POU2F1 PPIG PPIL2 PPIP5K2 PPP1R9B PSAPL1 PSMG4 PTER PVR PYROXD1 RAB1A RALGAPA1 RAPH1 RBM17 RDH16 RHOB RPAP1 RTKN RTN2 S100A2 S100A7 S100A7A S100A8 S100A9 SCAPER SCFD2 SEC14L2 SERPINB3 SERPINB4 SH3BGRL2 SHISA7 SLC16A10 SLC6A9 SMAD4 SNX12 SORBS3 SOX15 SPTLC1 SRPK2 SSC5D STON2 STRBP SUFU SYNRG TACSTD2 TAF7 THBD TMED1 TMED5 TMEM120A TMEM168 TMEM179B TMPRSS13 TNR TNS1 TPSB2 TRIM3 TSR1 TTC7B TTR TUBGCP6 UBE2F UBE2L6 UCK2 USF1 VGLL4 WAC WDR37 WNT7A ZC3H13 ZC3H7A ZMYM3 ZNF396
Column: Data_Sheet_1.docx-0-Gene
Caption: from psoriasis vulgaris (gender, age, BSA, PASI, and sample taken site details shown in **Supplementary Table 1**)  Click here for additional data file

Paper: PMC7410923
